Paper: PMC5395977
Source: Rummagene, which extracts columns of genes from supplementary tables. Genes are given as human symbols even where the study used another organism, and not in the table's order.

Column: 13073_2017_Article_426.nxml--Gene
Caption: p9 site methylation and limited the analysis to SNPs in Hardy–Weinberg equilibrium (P > 0.00**1**)  Interaction effects on tRNA p9 site methylationLMO2ASIC2CACNA2D1-ZMAT4CLVS1PARD3BFLT3OTUD7ASNAPC3GUCY1B3PREX1
Genes (11): ASIC2 CACNA2D1 CLVS1 FLT3 GUCY1B1 LMO2 OTUD7A PARD3B PREX1 SNAPC3 ZMAT4
